Paper: PMC11469061
Gene lists read by software from the paper's tables and supplementary files (Rummagene). Names were converted to human gene symbols, whatever the organism studied; row order is not kept.

Column: ADHM-13-2303370-s002.pdf-7-Gene
Genes (62): AGRN ANXA1 ANXA2 ANXA3 ANXA5 CAV1 COL11A1 COL1A1 COL1A2 COL2A1 COL3A1 COL4A1 COL4A2 COL5A1 COL5A2 COL6A1 COL6A2 COL6A3 COL7A1 DERL1 DPT DSG1 EMILIN2 FBN1 FBN2 FGA FGB FLNB FN1 GJA1 HBA1 HBB HM13 HSPG2 ITGB1 KDELR1 LAMA2 LAMA5 LAMB1 LAMB2 LAMC1 LAMP1 LAMP2 LMNA PLEC PSAP PTTG1IP SAMM50 SERPINE2 SURF4 SYPL1 THBS1 TMEM43 TNXB TPM1 TPM2 TRA2B TRAM1 TUBA1C VDAC1 VDAC2 VDAC3
